Paper: PMC9420433 (part 2 of 2)
Gene lists read by software from the paper's tables and supplementary files (Rummagene). Names were converted to human gene symbols, whatever the organism studied; row order is not kept.

Column: mmc1.xlsx-Nephron_Progenitor-gene
Caption: Multimedia component 1
Genes (289): AASDHPPT, ACAT2, ACSL3, ACTB, AKIRIN1, AKR1B1, AMOT, ANP32A, ANP32B, APEX1, ARMCX2, ATP1B3, ATP2B1, ATP5F1B, ATP5F1E, ATP5MC1, ATP5MC2, ATP5ME, ATP5MF, ATP5MK, ATP5PB, BAZ1B, BSG, C1QBP, CAPZA1, CAPZA2, CCAR1, CCDC85B, CCND2, CCNI, CCT2, CCT3, CCT4, CCT5, CCT6A, CCT7, CCT8, CDH2, CDK6, CDKN1C, CEBPZ, CELF2, CENPV, CHD7, CMSS1, CMTM3, CNBP, COL25A1, COL2A1, COX5B, COXFA4, CSDE1, CUL3, CYCS, DAAM1, DDX21, DDX5, DDX52, DEK, DHX36, DHX9, DNAJC7, DSTN, ECHS1, EEF1B2, EFNB2, EIF3A, EIF3B, EIF3J, EIF4A1, EIF4B, EIF4G1, EIF5A, EIF5B, ENAH, FAM204A, FAT3, FBL, FHL1, FMR1, FSCN1, FST, FTH1, FXR1, FYN, G3BP1, G3BP2, GADD45GIP1, GAS1, GPC3, GSPT1, GTPBP4, HDAC2, HIF1A, HMGA1, HMGB1, HMGN1, HNRNPAB, HNRNPC, HNRNPD, HNRNPDL, HNRNPF, HNRNPM, HNRNPU, HSBP1, HSP90AA1, HSP90AB1, HSPA4, HSPA8, HSPD1, HSPE1, HTATSF1, IDI1, IGF1R, IGF2BP1, IGFBP5, KCNE5, KNOP1, KTN1, LAPTM4B, LARS1, LBX1, LDHB, LSM5, LSM7, MAP4K4, MAT2A, MEST, MET, METAP2, MID1, MORF4L2, MRPL11, MRPL3, MRPS21, MRPS34, MSRB2, MTDH, MYL1, NAP1L1, NAP1L4, NDUFAB1, NDUFS5, NDUFS6, NEB, NEFL, NEFM, NES, NHP2, NIFK, NOP56, NPM1, NR2F6, NRK, NUCLEOLIN, NUDC, NUTF2, ODC1, PABPC1, PABPC4, PABPN1, PAICS, PALLD, PARK7, PARP1, PAX3, PCBP1, PCDH17, PDGFA, PDGFC, PDHA1, PFDN2, PFN1, PGD, PGK1, PITX2, PJA2, PKM, PLS3, POLR2I, POLR2L, PPA1, PPIG, PPP1R14B, PRDX1, PRDX2, PRDX4, PRELID1, PRKDC, PRMT1, PRPF38B, PRPF40A, PSMA3, PSMA4, PSMA7, PSMD4, PSMD8, QKI, RACK1, RAN, RANBP1, RBFOX2, RBM8A, RBP1, ROBO1, RPL12, RPL18A, RPL22, RPL22L1, RPL29, RPL35, RPL36AL, RPL37, RPL39, RPL41, RPLP0, RPS17, RPS2, RPS25, RRP1B, RSL1D1, S100A11, SAR1A, SCD, SEMA6A, SERBP1, SESN3, SET, SHISA2, SIX1, SKP1, SLC25A6, SLIRP, SMARCA4, SMARCA5, SMARCC1, SMC2, SMS, SNRPD1, SNRPD3, SNRPF, SNRPG, SOX4, SPARC, SRM, SRRM1, SRSF2, SRSF3, SRSF7, SSB, SSBP1, SSRP1, STC1, STK26, SULF2, SUPT16H, SVIL, SYNCRIP, TBCA, TCP1, THOC7, TIMM13, TIMM8B, TLE1, TMEM258, TNNT1, TOMM20, TOMM22, TPM2, TXN, TXNDC17, UBE2N, UBE2R2, UBE2V2, UQCC2, UQCR10, VCP, VDAC1, VDAC3, WDR43, XRCC5, XRN2, YBX1, YBX3, YTHDF2, YWHAE, YWHAG, ZMAT2, ZNF462

Column: mmc1.xlsx-Proximal_Precursor-gene
Caption: Multimedia component 1
Genes (160): ACP1, ALKBH7, ANXA2, AP1S2, AP2M1, APCDD1, APLP1, APLP2, APOE, APP, ARF1, ARL4C, ATP5ME, ATP6AP2, ATRAID, AURKAIP1, BEX1, BEX2, BSG, C1orf122, CALR, CANX, CCDC80, CCND1, CDH2, CDH6, CETN2, CHMP2A, CLIC1, CNTNAP2, COL2A1, COPZ1, CTNNA1, CXXC5, DACH1, DCC, DDAH2, DMD, DNAJA1, DSTN, DYNLL1, EEF2, EFNB2, EFNB3, ELOB, FAT3, FIS1, FKBP2, FZD3, GABARAPL2, GLRX5, GNAI2, GNB2, GOLGB1, GOLIM4, GOLM1, GPX4, GSTP1, HES1, HLA-A, HSP90B1, HSPA5, HTRA1, ID1, ID2, ID3, ID4, IFITM3, IGFBP7, ITM2B, KDELR1, LSAMP, LSM4, LY6H, MAGED1, MDK, MEST, MGST3, MRPL20, MRPL57, MSX1, MSX2, MT-ATP6, MT-ATP8, MT-CO1, MT-CO2, MT-CO3, MT-ND3, MT-ND4, NDN, NDUFB1, NDUFC1, NDUFS8, NEFM, NELL2, NFIA, NHERF1, NICOL1, NLRP1, NR2F1, OST4, PAIP2, PAM, PARP1, PCSK1N, PDIA3, PGLS, PLEKHA5, POLR2L, PPDPF, PPIB, PRDX6, PSAP, PSIP1, PTN, RCN2, RFX4, RIPPLY3, ROMO1, RSPO3, SARAF, SCAND1, SEC11A, SEM1, SLC25A3, SMOC1, SOD1, SOX2, SPARC, SPARCL1, SPCS1, SRP14, SRSF9, SUCO, TCEAL4, TIMM8B, TLE4, TM9SF3, TMBIM6, TMED10, TMED9, TMEM258, TMEM47, TNPO1, TPBG, TRIL, TRIM24, TSPAN3, TTC3, TTYH1, TUBA1A, TUBA1B, TUBB2B, UBA1, UBL5, UBTF, UQCR10, USP11, YWHAE, ZIC2

Column: mmc1.xlsx-Podocyte_Tubular_Epithelia-gene
Caption: Multimedia component 1
Genes (287): ABRACL, ACAT2, ACLY, AHCYL1, AIFM1, AK3, AKAP12, ANXA2, AP2M1, APEX1, APLP2, APOE, APP, ARL3, ARL4C, ARPC2, ARPC3, ATOX1, ATP1B1, ATP2B1, ATP5F1B, ATP5F1C, ATP5F1D, ATP5IF1, ATP5MC1, ATP5MC3, ATP5ME, ATP6V0B, BCAP31, BEX2, BMP4, BRD2, BSG, BST2, CANX, CAP1, CAST, CCNB1IP1, CCND1, CCT6A, CCT7, CD276, CDC42BPB, CDH6, CETN2, CLIC1, CLINT1, CLTA, CLU, CNBP, COL4A2, COTL1, COX4I1, COX5A, COX5B, COX7A2, COX7B, CPXM1, CRABP2, CSTB, CXXC5, CYB5R3, CYC1, CYCS, DACH1, DBI, DCXR, DDX21, DPPA4, DSP, DYNC1H1, DYNC1LI1, DYNLT1, ECHS1, ECI1, EEF1B2, EEF2, EFNB1, EIF1, EIF3A, EIF3M, EIF4EBP1, EIF5A, EMID1, EMX2, EPRS1, ERG28, ERP29, ETFB, FADS1, FADS2, FASN, FBL, FDFT1, FDPS, FKBP2, FTH1, FYN, GABARAPL2, GAPDH, GOLGA4, GOLM1, GRIN2A, GSPT1, GSTO1, GSTP1, GTF3A, HDGF, HDLBP, HES4, HIPK2, HMGA1, HMGCR, HMGCS1, HNRNPAB, HSP90AA1, HSP90B1, HSPD1, IARS2, ID1, ID3, ID4, IDH2, IDI1, IFITM3, IGFBP4, INSIG1, IPO7, IRF2BP2, ISYNA1, ITGB1, ITM2B, KRT18, KRT8, KTN1, LAMC1, LAMTOR5, LAPTM4B, LDHB, LMAN1, LPIN2, LRPPRC, LSM4, LTAP1, LTBP1, LYPD1, MANF, MAP2K2, MDH2, MDK, METTL26, MGST3, MICOS13, MPST, MRPL3, MRPL34, MRPL52, MRPS15, MRPS34, MSMO1, MT-ATP6, MT-ATP8, MT-CO1, MT-CO2, MT-CO3, MT-ND1, MT-ND4, MTCH1, MYH9, MYL12A, MYL12B, MYO10, NARS1, NDUFA1, NDUFA5, NDUFAF3, NDUFS5, NDUFS6, NDUFV3, NHP2, NKAIN4, NR2F1, NR2F2, NR2F6, NUCLEOLIN, ODC1, PAK2, PARP1, PAX8, PDCD5, PDIA4, PEG10, PFN1, PGLS, PGP, PHGDH, PON2, PPA1, PPP1CA, PPP2R1A, PRDX3, PRDX6, PRKDC, PRMT1, PRPF40A, PRXL2A, PSAP, PSMB2, PSMB6, PSMD8, QPRT, RAB13, RAB7A, RABL6, RAN, RNPS1, RPL22L1, RPL4, RPN2, RPS2, RPS29, RTL8A, RTN3, S100A13, S100A6, SAT1, SCAF11, SCD, SERBP1, SF3B2, SINHCAF, SLC25A3, SLC25A5, SLC25A6, SLC38A1, SMARCC1, SMS, SNRPB, SPARC, SQLE, SRSF4, SSBP4, STK24, STOML2, STRAP, SUCLG1, SYAP1, TAF10, TALDO1, TAX1BP1, TIMCC, TJP1, TKT, TLN1, TMBIM6, TMEM123, TMEM14C, TMEM219, TMEM97, TMSB4X, TOMM20, TSC22D1, TSC22D3, TSPAN3, TUFM, TXN, TXNL4A, UACA, UBA1, UBA2, UBE2H, UBE2I, UBE2M, UBL5, UQCR10, UQCR11, UQCRC1, VAMP5, VAMP8, VDAC1, VDAC2, WDR43, WFDC2, WT1, YBX3, YWHAZ, ZNF770

Column: mmc1.xlsx-Melanocyte-gene
Caption: Multimedia component 1
Genes (222): ABRACL, ACTB, ACTG1, ACTR3, AEBP1, ANXA5, AP1S2, APOE, ARL6IP5, ARMCX3, ASAP1, ATP1B3, ATP5F1A, ATP5F1B, ATP5MC2, ATP5ME, BCAN, BCHE, BSG, BTG1, BZW2, C1QBP, CALM3, CANX, CAP1, CCND1, CD63, CDH6, CDK4, CDV3, CELF2, CEP170, CHD4, CHD7, CLIC1, CNP, COX4I1, COX5A, COXFA4, CRABP2, CRTAP, CRYL1, CSNK1A1, CUEDC2, CXXC5, CYB5R3, DNAJC1, EDNRB, EEF1A1, EEF1B2, EEF1D, EEF2, EIF3D, EIF3L, EIF4A1, EIF4B, EIF4G1, EIF5A, ENOX2, EPS8, ETS1, FABP5, FBL, FLNA, FSCN1, FTH1, FTL, GAPDH, GLUL, GNB1, GRID2, GSN, GSTO1, GSTP1, GYPC, H2AZ1, HLA-A, HMGA1, HMGN3, HNRNPAB, HSP90AA1, HSPA4, HSPA8, IFI27L2, IGDCC3, IGF2BP3, INPP4B, ITM2B, LAMTOR2, LAMTOR5, LDHB, LMO4, LSAMP, LSM4, MAP4K4, MARCKSL1, MGST3, MIMS2, MITF, MLEC, MOXD1, MPZ, MSN, MSRB2, MT-ATP8, MT-CO2, MT-CO3, MT-ND4, MXD4, MYL12A, MYO10, NAP1L1, NICOL1, NID1, NIFK, NOP10, NPR3, NR2F1, OSBPL8, OST4, OXA1L, PABPC1, PARP1, PAX3, PCBP2, PFN1, PGD, PHB2, PIK3R1, PLP1, PLS3, PMEL, PNRC1, POSTN, PPA1, PPIB, PPP1CA, PSMB4, PTN, PTPRZ1, PTTG1IP, PUF60, QKI, QPRT, RAB13, RAB7A, RACK1, RCC2, RHOC, RPL12, RPL18A, RPL19, RPL22, RPL29, RPL3, RPL32, RPL35, RPL36, RPL37, RPL37A, RPL38, RPL4, RPL41, RPL7, RPL7A, RPLP0, RPLP1, RPS18, RPS2, RPS28, RPS29, RPS3, RPS4X, RPS6, RPS8, RPSA, S100A10, S100B, SDCBP, SELENOW, SESN3, SLC25A3, SLC25A5, SLC25A6, SOX4, SPAG9, SPARC, SPTBN1, SSRP1, ST13, SUPT4H1, SVIL, TALDO1, TFAP2B, THSD7A, TIMM13, TJP1, TKT, TLE1, TLN1, TMEM219, TMEM258, TMSB4X, TOMM20, TPM3, TSN, TTYH1, TXN, TXNDC17, TXNIP, UACA, UBE2H, UBL3, VDAC1, WWTR1, YBX1, YWHAB, ZC3H13, ZFAND5, ZKSCAN1, ZMYND8, ZNF106

Column: mmc1.xlsx-Muscle_Progenitor-gene
Caption: Multimedia component 1
Genes (471): ABLIM3, ACBD3, ACSL3, ACTA1, ACTC1, ACTN2, ACTR3, ACVR2A, ADAMTS5, ADRM1, AFAP1L1, AFF4, AGL, AGPAT5, AKAP9, AKT1, ALPK2, ALPK3, AMOTL2, ANKRD36C, ANXA2, APAF1, APOBEC2, ARLN, ARMCX2, ARMCX3, ARPC2, ARPC5L, ARPP21, ATF4, ATP2A1, ATP2A2, ATP2B1, ATP5F1B, ATP5MC1, ATP5MC3, ATP5ME, ATP5MF, ATP5MK, ATP5PD, ATP5PF, ATP6V1E1, B3GALT2, BCAT1, BEX2, BIN1, BRD3, C1orf105, CACNA2D1, CAMK2D, CAP2, CAPN6, CAPZA2, CASQ2, CAVIN4, CCDC8, CCDC90B, CCND3, CCT5, CDH15, CDKN1A, CDKN1C, CDV3, CELF2, CEP350, CFL2, CHRNA1, CKB, CKM, CLINT1, CMYA5, CNN3, CNOT6L, COA4, COBL, COL19A1, COL25A1, COMMD1, COX17, COX7A2, COX7B, COXFA4, CRYAB, CSRP2, CXXC5, CYB5R1, CYC1, CYCS, DAG1, DBI, DBN1, DCAF5, DCP2, DCX, DDB1, DEPTOR, DES, DHX29, DLK1, DMD, DOCK11, DR1, DST, DSTN, DYRK2, ECHS1, EDF1, EEA1, EEF1B2, EHBP1L1, EIF1, EIF2S2, EIF3J, EIF4A3, EIF4G1, EIF4G2, EMC10, ENAH, ENDOD1, ENO3, EPB41L3, ETFA, FAM168B, FAM171A2, FAM50A, FAM78A, FAT1, FBXW7, FGF13, FGF9, FHL1, FILIP1, FKBP3, FLNC, FMR1, FNDC5, FXR1, GADD45GIP1, GAMT, GHITM, GJA5, GJD2, GLIPR2, GNG5, GPC1, GPX7, GRINA, GRSF1, GSPT1, GTF3A, HADHA, HADHB, HDIP1, HELZ, HES6, HIPK3, HJV, HRC, HSPB1, HSPB3, HSPH1, IDH2, IL13RA1, IL17B, INPP4B, ISCU, ISYNA1, ITGA4, ITGA6, ITM2B, JAM2, JAM3, JMJD1C, JPT1, JSRP1, KATNBL1, KIF1B, KIF24, KLC1, KLF5, KLHL13, KLHL31, KLHL40, KLHL41, KPNA4, KREMEN2, KTN1, LHFPL6, LIMA1, LMNA, LMO4, LMO7, LMOD3, LRRC39, LRRFIP1, LRRN1, MACF1, MACIR, MAGED1, MALSU1, MAN1A2, MAP1A, MAP1LC3B, MAP2K1, MAP4, MAP4K4, MAP7D1, MAPK1, MAPRE1, MDH2, MEF2C, MICOS13, MICU1, MICU2, MID1, MIMS2, MLLT11, MLLT3, MMADHC, MNAT1, MORF4L2, MOSPD1, MPC1, MPC2, MRAS, MRLN, MRPL41, MSRB2, MSTN, MT-ATP8, MTURN, MYADM, MYBPH, MYH3, MYH8, MYL1, MYL11, MYL12A, MYL4, MYL6, MYL6B, MYL9, MYMK, MYO10, MYO18B, MYOD1, MYOF, MYOG, MYOM1, MYOT, MYOZ2, NAV2, NAV3, NCAM1, NCOA1, NCS1, NDUFA5, NDUFA8, NDUFAF3, NDUFS1, NDUFV1, NDUFV3, NEB, NEDD4L, NEFM, NENF, NES, NEXN, NIN, NKAIN4, NMRK2, NPEPPS, NRK, NSFL1C, OAZ1, OAZ2, OBSL1, OCIAD1, PABPC4, PALLD, PALMD, PARM1, PCBP1, PCBP4, PDGFA, PDHA1, PDHB, PDLIM3, PDLIM4, PDLIM5, PDZRN3, PEG10, PFN1, PGD, PGP, PITX2, PJA2, PKIA, PKM, PLCE1, PLEC, PLGRKT, PLS3, POLE4, POLR2L, PPFIBP1, PPP1CA, PPP1R14B, PRDX6, PRICKLE1, PRKAB2, PRMT2, PSMC3, PSMD1, PSMD6, PSME1, PURB, QKI, RAD23A, RALGPS2, RAP1GDS1, RAPSN, RASSF4, RB1, RBFOX2, RBM24, RGS2, RHOBTB3, RHOQ, RIOX2, RMND5A, RNF217, RNF7, RPL26L1, RPL35, RPL36, RPL37A, RPL4, RPRM, RRAGD, RTL8C, RTN2, RTN4, RXRG, RYR1, SASH1, SBDS, SC5D, SCAF11, SCRIB, SCRN1, SDCBP, SDK2, SELENOW, SEMA3D, SEMA6A, SERPINF1, SGCA, SGCB, SGCD, SGTA, SH3GLB1, SH3PXD2A, SHD, SHISA2, SIRT2, SIX1, SKP1, SLC25A4, SLC25A6, SLC66A2, SLF2, SMAP1, SMARCD3, SMC6, SMIM30, SMPX, SMYD1, SNRPN, SNTB1, SNX18, SPARC, SPATS2L, SPTAN1, SPTBN1, SRL, SRP68, SRPK3, SSBP4, STAC3, STC2, STIP1, STK25, STK39, STRN3, SVIL, SYNCRIP, SYNE1, SYNPO2L, TARS1, TBC1D1, TBCA, TBL1XR1, TBX15, TCEA3, TCEAL7, TCEAL9, TEAD4, TIMM8B, TMEM109, TMEM47, TMEM88, TNC, TNIK, TNNC1, TNNC2, TNNI1, TNNI2, TNNT1, TNNT2, TNNT3, TP53BP2, TPI1, TPM1, TPM2, TPT1, TRAF5, TRDN, TRIM55, TRIP12, TSPAN3, TSPAN7, TTN, TUBA1B, TUBA4A, TUBB2A, TULP4, TUT4, TXLNB, TXNL4A, UACA, UBE2D3, UBE2E2, UBE2G2, UBR4, UCP2, UGP2, UNC45B, USO1, USP9X, UTP11, VASP, VCP, VGLL2, VPS28, WDR44, WRNIP1, WWTR1, XIRP2, XPO4, YBX1, YBX3, YES1, YPEL5, YWHAG, YWHAZ, ZEB1, ZMAT2, ZNF106, ZNF622, ZYG11B

Column: mmc1.xlsx-Neural_Progenitor_I-gene
Caption: Multimedia component 1
Genes (208): ACTB, ACTG1, ACVR2B, AFDN, AKAP9, ANXA2, APLP1, APP, ARMCX3, ARPC3, ATP2B1, ATP5F1B, BARHL1, BASP1, BAZ2B, BCL7A, BEX1, BEX2, BEX4, BOD1L1, BTG1, CACNA2D1, CALM1, CALM3, CAMK2N1, CCNI, CCT5, CCT6A, CD24, CDH2, CDKN1C, CENPV, CEP170, CHD4, CHD7, CKB, CNN3, COTL1, CRABP1, DAAM1, DACH1, DBN1, DCC, DCX, DDAH2, DDX5, DHX36, DLL3, DNAJA1, DNER, DPYSL3, DST, DSTN, DYNC1H1, DYNC1I2, DYNC1LI1, DYNLT1, EBF1, EIF1, EIF1B, EIF4G2, EIF5, ELAVL3, ELAVL4, ENAH, ENC1, EPB41, EZR, FADS1, FDFT1, FKBP3, FNBP1L, FSCN1, FYN, FZD3, GABARAPL2, GAP43, GDI1, GNAI2, GNB1, GNG3, GNG5, H1-0, H1-10, HDAC2, HES6, HNRNPAB, HOXA9, HSP90AA1, HTATSF1, IGDCC3, IGFBPL1, INA, INSM1, JPT1, JUND, KDM1A, KDM5B, KIF1A, KIF1B, KIF5B, KIF5C, KMT2A, KMT2E, LHX9, LSAMP, MAP1B, MAP2, MAP4K4, MARCKSL1, MEX3A, MIB1, MIDN, MLF2, MLLT11, MORF4L1, MSI2, MYEF2, MYL6, NAP1L4, NCAM1, NEFM, NHLH1, NICOL1, NKAIN4, NLRP1, NOVA1, NR2F1, NSD3, ONECUT2, PAFAH1B3, PAIP2, PAK2, PAK3, PBRM1, PCBP1, PCBP4, PCSK1N, PEG10, PLPPR3, POU2F2, POU3F2, PRDX1, PRDX5, PRPF40A, PTMS, RAB2A, RBFOX2, RBP1, RCN2, RERE, RND2, RND3, RPAIN, RSF1, RSRC2, RTL8C, RTN1, RTN3, RTN4, SARAF, SCG3, SEMA6A, SERINC1, SF3B1, SH3BGRL3, SLC38A1, SMARCA5, SOX11, SOX4, SPAG9, SRRM4, SSTR2, STMN1, STMN2, STMN4, SYT1, TAGLN3, TBCB, TCEAL7, THSD7A, TMEM176A, TMEM59, TMEM97, TMSB10, TMSB15A, TMSB4X, TUBA1A, TUBB, TUBB2A, TUBB2B, UBA1, UBC, UBE2I, UBE2QL1, UBE2R2, UCHL1, USP11, VPS35, YWHAB, YWHAE, YWHAG, YWHAH, YWHAQ, YWHAZ, ZC3H13, ZEB1, ZNF462

Column: mmc1.xlsx-Neural_Progenitor_II-gene
Caption: Multimedia component 1
Genes (256): ACAT2, ACLY, ACTB, ACTC1, AFAP1, AFDN, APLP1, APMAP, ARID1A, ARID3A, ASAP1, ATP1B1, ATP5F1B, ATP5MK, ATP6V0B, BASP1, BAZ1B, BBLN, BCAT1, BCL7A, BEX1, BEX2, BICD1, BPNT2, BSG, BTBD17, BTG2, CACNA1A, CADM1, CALM1, CALM3, CALR, CANX, CASK, CCDC88A, CCNI, CCT2, CCT5, CCT6A, CD24, CDH2, CDO1, CENPV, CEP170, CHD4, CHD7, CIB2, CKB, COTL1, COX6C, COX7A2, COXFA4, CTBP2, CTNNA1, CXCR4, CXXC5, CYCS, DACH1, DBI, DBN1, DCX, DDX5, DPYSL2, DST, DYNC1H1, DYNC1I2, DYNC1LI1, DYNLT1, EBF1, EBF3, EIF1, EIF4A1, EIF4G2, EIF5, ELAVL2, ELAVL3, ELAVL4, EMP2, ENAH, EPB41, EZR, FADS1, FAM171B, FDFT1, FNBP1L, FSCN1, FYN, GABARAPL2, GAP43, GDI1, GFRA1, GKAP1, GNB1, GNB2, GPC2, GPM6B, GSK3B, GSPT1, HDAC2, HES6, HMGCR, HMGCS1, HNRNPAB, HOXA7, HSP90AA1, HTATSF1, IGDCC3, IGF2BP1, ILF2, INA, INSM1, ISG15, JPT1, JUND, KDM1A, KIF1B, KIF5C, KMT2A, KMT2C, LAMTOR5, LAPTM4B, MANF, MAP1A, MAP1B, MAP4K4, MARCKSL1, MEX3A, MIDN, MLLT11, MSI2, MT-ATP8, MT-CO2, MT-ND4, MTPN, MYEF2, MYL6, NAV1, NCAM1, NDUFB8, NDUFS5, NEFL, NEFM, NEUROD4, NHLH1, NICOL1, NIPBL, NKTR, NR2F6, OLFM1, ONECUT2, PAK2, PARP1, PBRM1, PCBP4, PEBP1, PFDN2, PGK1, PHLDA1, PJA2, PKDCC, PMEL, PPDPF, PPIB, PPP1R14A, PPP1R14B, PPP1R14C, PPP1R17, PRDX1, PRDX5, PREX1, PRMT1, PRPF40A, PRXL2A, PTMS, PTPRF, RALGDS, RAPGEF5, RASD1, RBFOX2, RBM17, RBM3, RBP1, RERE, RGS10, ROCK1, RPS27L, RTL8C, RTN1, RTN4, S100A10, S100A6, SCD, SCG3, SEC63, SERINC1, SESN3, SFPQ, SFRP1, SH3BGRL3, SHD, SHOX2, SIX1, SLC25A6, SLC38A1, SMARCA5, SMARCB1, SMARCC1, SMS, SNCG, SOX11, SPAG9, SPARC, SSBP3, SSTR2, STMN1, STMN2, SUGT1, SYNE2, SYT1, SYT4, TAGLN3, TAOK1, TBCB, TFDP2, THSD7B, TMEM97, TMSB10, TMSB4X, TNC, TNPO1, TOP2B, TPM3, TPM4, TUBA1A, TUBA1B, TUBB, TUBB2A, TUBB2B, TXNDC17, UBA1, UCHL1, USP11, USP14, USP22, USP9X, VEGFD, WFIKKN1, YBX1, YBX3, YWHAE, YWHAG, YWHAZ, ZBTB20, ZC3H13, ZEB1, ZFAND5

Column: mmc1.xlsx-Proliferating_Kidney_Progenitor-gene
Caption: Multimedia component 1
Genes (241): ACAT2, ACTB, ADD3, AKR1B1, ANAPC11, ANP32A, ANP32B, ANP32E, ASPM, ATAD5, ATP5F1B, AURKB, BANF1, BAZ1B, BIRC5, BRD7, BUB1, BUB3, CACYBP, CALM3, CARHSP1, CBX1, CBX3, CBX5, CCAR1, CCDC167, CCDC34, CCDC88A, CCNA2, CCNB1, CCNB2, CCT5, CDC20, CDCA2, CDCA8, CDK1, CDK5RAP2, CENPE, CENPF, CENPH, CENPK, CENPU, CENPV, CENPW, CKAP2, CKAP5, CKS1B, CKS2, CLIC1, CMC2, CSE1L, CYCS, DBF4, DBI, DCTN3, DDAH2, DEK, DEPDC1, DLGAP5, DNMT1, DTYMK, DUT, DYNLL1, ECI2, ECT2, ENY2, ERH, EZH2, FBXO5, FDPS, FERMT2, G2E3, GLO1, GLRX5, GMNN, GMPS, GTF2A2, GTSE1, H1-10, H1-2, H1-3, H1-5, H2AC20, H2AX, H2AZ1, H2AZ2, H4C3, HDGF, HDGFL2, HMGA1, HMGB1, HMGB2, HMGB3, HMGN1, HMGN3, HMGXB4, HMMR, HNRNPA0, HNRNPA2B1, HNRNPAB, HNRNPD, HNRNPH3, HNRNPM, HNRNPR, HNRNPU, HNRNPUL1, HP1BP3, HSP90AA1, HSP90B1, IDH2, IDI1, ILF2, ITGAE, JPT1, KIF11, KIF14, KIF15, KIF18A, KIF20B, KIF22, KIF23, KIF2C, KIF4A, KIF5B, KPNA2, KRAS, LBR, LGALS1, LIMS1, LMNB1, LSM3, LSM4, LSM5, LSM8, MACROH2A1, MAD2L1, MDH1, MIS18BP1, MKI67, MORF4L2, MRPL51, MYH10, MZT1, NAE1, NASP, NCAPG, NDC80, NIPBL, NRDC, NSD2, NUCKS1, NUDT1, NUF2, NUSAP1, ODC1, PARP1, PBK, PCBP1, PCM1, PCNA, PGP, PHF6, PHGDH, PHIP, PNRC2, PPP1CA, PRKDC, PSIP1, PSMB3, PSMC3, PSME2, PTGES3, PTMA, PTMS, PTTG1, RAD21, RAN, RANBP1, RBM8A, RBMX, RHEB, RNPS1, ROCK2, RPA3, RRM1, SET, SFPQ, SGO2, SIVA1, SKA2, SMC1A, SMC2, SMC3, SMC4, SMCHD1, SMS, SNRPB, SNRPD1, SNRPD3, SNRPG, SPDL1, SRSF2, SRSF3, SRSF7, SSRP1, STMN1, SUMO3, SUPT16H, SYNE2, TACC3, TCERG1, THRAP3, TMEM160, TMPO, TMSB15A, TOP1, TOP2A, TPR, TPRKB, TPX2, TRA2B, TTK, TUBA1B, TUBB, TUBB4B, TYMS, UBB, UBE2C, UBE2S, UBE2T, USP1, VDAC3, VPS29, WBP11, XPO1, XRCC5, YBX1, YWHAH, YWHAQ, ZNF22, ZWINT

Column: mmc1.xlsx-Proliferating_Stroma-gene
Caption: Multimedia component 1
Genes (337): ACAT2, AHCY, AIFM1, AKR1B1, ALYREF, ANAPC11, ANP32B, ANP32E, ARL6IP4, ASPM, ATAD5, ATP2B1, ATP5F1B, ATP5MC1, AURKAIP1, BAZ1A, BAZ1B, BIRC5, BRD7, BSG, C1QBP, C21orf58, CACYBP, CAPZB, CARHSP1, CBX5, CCND2, CCT3, CCT5, CCT6A, CCT7, CDK1, CDK4, CDKN1C, CEBPZ, CENPE, CENPF, CENPH, CENPK, CENPU, CENPV, CENPX, CHCHD2, CKAP2, CKAP5, CKS1B, CKS2, CLIC1, CLSPN, CMC2, CMSS1, COL6A3, COX5A, COX5B, CPAP, CPXM1, CSE1L, CTHRC1, CTNNAL1, CXXC5, CYC1, CYCS, DAZAP1, DBI, DDT, DDX1, DEK, DLGAP5, DNAJA1, DNMT1, DTYMK, DUT, ECI1, EEF1B2, EIF3A, EIF3B, EIF4A3, EIF4EBP1, EIF4EBP2, EIF4G1, EIF5A, ENO1, EPRS1, EWSR1, EZH2, FABP5, FADS1, FBL, FDFT1, FDPS, FUS, GAPDH, GINS2, GMNN, GMPS, GPC3, GSPT1, H1-10, H1-2, H1-3, H1-4, H1-5, H2AC17, H2AC20, H2AX, H2AZ1, H2AZ2, H3C2, H4C3, HADH, HDGF, HELLS, HMGA1, HMGB1, HMGB2, HMGB3, HMGXB4, HNRNPA2B1, HNRNPAB, HNRNPD, HNRNPF, HNRNPU, HNRNPUL1, HSP90AA1, HSPA8, HSPA9, HSPD1, HSPE1, HTATSF1, IDH2, IDI1, IGF2BP1, ILF2, ILF3, IMPDH2, IPO5, IPO7, JPT1, KIF11, KIF20B, KNOP1, KPNA2, KPNB1, KTN1, LAPTM4B, LDHB, LIG1, LMNB1, LRIG3, LRPPRC, LSM3, LSM4, MACROH2A1, MAD2L1, MCM3, MCM7, MDH2, MEA1, MEST, MKI67, MRPL14, MRPL51, MRPS34, MT-ATP8, MT-CO2, MT-CO3, MT-ND1, MT-ND4, MTCH1, MYBL2, MYH10, NAE1, NAP1L1, NAP1L4, NASP, NCAPG, NDUFA6, NDUFAF8, NDUFS5, NDUFV1, NELFE, NENF, NES, NHP2, NOP56, NOP58, NOTCH3, NR2F1, NR2F6, NSD1, NSD2, NT5DC2, NUCKS1, NUCLEOLIN, NUDC, NUDT1, NUSAP1, NUTF2, ODC1, PABPC4, PAICS, PARP1, PBRM1, PCBP1, PCNA, PCOLCE, PDCD5, PDGFC, PDHA1, PEG10, PFN1, PGD, PGP, PHGDH, PKM, POLD2, POLR2A, POLR2L, PPM1G, PPP1CA, PPP1R14B, PRELID1, PRKDC, PSIP1, PSMB2, PSMB3, PSMC3, PSMC5, PSMD1, PSMD2, PTBP1, PTGES3, RABL6, RAN, RANBP1, RBMX, RFC1, RIF1, RNPS1, ROCK2, RPA3, RPL12, RPL22L1, RPL35, RPL36, RPL37A, RPL4, RPL41, RPL7A, RPL8, RPLP0, RPN2, RPS2, RPS29, RPS3, RRM1, RRP1B, SAE1, SAFB, SCD, SERBP1, SET, SF3A3, SF3B2, SFPQ, SIVA1, SIX1, SKA2, SLC25A3, SLC25A5, SLC25A6, SLC38A1, SMARCA4, SMARCC1, SMC1A, SMC2, SMC3, SMC4, SMCHD1, SMS, SNRNP25, SNRPA, SNRPA1, SNRPB, SNRPD1, SNRPD3, SNRPE, SNRPF, SNRPG, SPATS2L, SRM, SRRM1, SRRT, SRSF2, SRSF4, SRSF7, SSRP1, STIP1, STOML2, SUMO3, SUPT16H, SUZ12, SYNE2, TCERG1, THRAP3, TKT, TMEM97, TMPO, TMSB15A, TOP2A, TPM2, TPM4, TPX2, TRA2B, TRIM28, TUBA1B, TUBB, TUBB4B, TXN, TYMS, UACA, UBA2, UBE2C, UBE2I, UBE2T, UQCC2, UQCRC1, UQCRQ, USP1, WBP11, WDR43, XRCC5, XRCC6, YBX1, YBX3, YWHAH, ZWINT

Column: mmc1.xlsx-Cartilage-gene
Caption: Multimedia component 1
Genes (230): ACAN, ACBD3, AMOT, ANP32B, ANXA2, ANXA5, AOPEP, APOE, APP, ARPC3, AUTS2, BCAT1, BZW2, C11orf58, C1GALT1, C1orf21, CALD1, CALM1, CALR, CAPN6, CCDC34, CCND1, CD164, CD63, CD99, CDC42, CDK6, CKAP4, CNMD, COL11A1, COL11A2, COL27A1, COL2A1, COL9A1, COL9A2, COL9A3, COPRS, COX7B, CPE, CRTAP, CTHRC1, CYTL1, DACT1, DDR2, DDX18, DEK, DLK1, DUT, EAPP, ECRG4, EEF1B2, EEF2, EIF2AK2, EIF2AK4, EIF3E, EIF3H, EIF4A2, EMILIN1, EMP3, EPYC, EVA1B, FBN2, FGFBP2, FIBIN, FLNB, FNDC3A, FOXC1, FTL, GALNT1, GCC2, GFPT1, GLO1, GMDS, GOLGB1, GOLIM4, GPC3, GPC6, GTF2I, HAPLN1, HDLBP, HIF1A, HINT1, HNRNPDL, HSP90AB1, HSP90B1, ISYNA1, ITM2A, ITM2C, LDHB, LGALS3, LGR4, LIMCH1, LITAF, LIX1, LPAR4, LSAMP, MAGED1, MAP9, MATN1, MATN4, MDFI, MECOM, MEST, METAP2, MFAP1, MGP, MIA, MLEC, MORF4L2, MRPL3, MTDH, MYL12B, NAP1L1, NDUFC1, NFIB, NPM1, OAF, OSTC, P4HB, PABPC1, PAPSS2, PCDH10, PDIA4, PEG10, PJA2, PMP22, POLR2F, POLR2L, POSTN, PPIB, PRICKLE1, PRPF6, PSMB4, PSMD12, PTN, RAB13, RAB2A, RCN2, RFLNA, RHOC, RPL10, RPL12, RPL13A, RPL18A, RPL22, RPL22L1, RPL23, RPL27A, RPL30, RPL34, RPL37, RPL39, RPL41, RPL6, RPL7, RPLP0, RPLP1, RPS11, RPS12, RPS13, RPS17, RPS18, RPS2, RPS20, RPS23, RPS25, RPS27A, RPS4X, RPS6, RPS9, RPSA, RRBP1, RTL8C, RUNX1T1, S100A10, S100A6, SEC31A, SEC61B, SEC61G, SEC62, SEMA6A, SERP1, SERPINE2, SFRP1, SH3BGRL3, SMARCA1, SMS, SNORC, SNRPD3, SORBS1, SORBS2, SOX4, SOX5, SOX6, SOX9, SPATS2L, SPCS3, SRGAP1, STK26, SUGT1, SYF2, TALDO1, TCF7L1, TCF7L2, TFDP2, THBS1, TIMP3, TLN1, TMED10, TMEM167A, TNS3, TPT1, TRAM1, TRIP11, TSC22D1, TSPO, TXN, UBA52, UGP2, UQCRB, VDAC1, WFDC2, WWP2, YWHAB, ZCRB1, ZFP36L2, ZFR, ZFYVE16, ZKSCAN1, ZMYND8

Column: mmc1.xlsx-Stroma_I-gene
Caption: Multimedia component 1
Genes (125): AHCYL1, ANAPC16, APOE, APP, ARLN, ARMCX3, ATP2B1, ATP2B4, ATP5MC2, ATP6V0E1, ATP6V1G1, BBX, BSG, BST2, CALD1, CD164, CHMP5, CIRSR, CNIH1, COL3A1, COL6A1, COL6A2, COL6A3, CPNE3, CSNK1A1, CXXC5, EDNRA, EFNA5, EIF1, EIF1B, EIF2S2, EIF3M, EIF4A2, EIF5, EMP3, ERP29, FAM162A, FAM204A, FOXP1, FSTL1, FTH1, FTL, FZD7, GOLM1, GYPC, HLA-A, HOXA9, HSPA5, ID1, ID2, ID3, IFITM3, IGBP1, IGDCC3, IGFBP5, IRF2BP2, ITM2B, KDELR1, LAPTM4A, LDHA, LRPPRC, MEIS2, MEST, MIB1, MIDN, MRC2, MRPS6, NDUFA1, NDUFB5, NOP53, NPM1, NR2F1, NR2F2, NSA2, OSTC, PALLD, PIK3R1, PJA2, PNRC1, POSTN, PPIB, PSAP, QPRT, RPL22, RPL22L1, RPL31, RPL36AL, RPL39, RPL9, RPS18, RPS23, RSL24D1, SAT2, SDC2, SEC62, SELENOP, SLC25A36, SLC38A2, SMS, SPARC, SPG21, SSBP2, SSR3, ST13, SYF2, TAX1BP1, TBCA, TCEAL7, TCEAL9, TIMP1, TM9SF3, TMED10, TMED4, TMEM147, TMEM258, TMEM59, TMSB4X, TOMM20, TPM1, TSHZ2, TXNIP, UQCC2, UQCRB, USP22, VAPA

Column: mmc1.xlsx-Stroma_II-gene
Caption: Multimedia component 1
Genes (216): ACTG1, ANAPC16, ARF4, ATP5F1E, ATP5MG, ATP5MJ, ATP5PF, ATP5PO, ATP6V1F, ATP6V1G1, ATXN7L3B, AUTS2, BEX3, BEX4, BRK1, BTF3, BTG1, C12orf57, CALD1, CAMLG, CAPN6, CCNI, CD24, CD81, CD99, CDC42, CDC42EP5, CDH11, CNN3, COL1A1, COL1A2, COL3A1, COL5A2, COMMD6, COX6B1, COX7C, CPE, CRABP1, CRABP2, CSRP2, CTSK, DACT1, DGUOK, DYNLRB1, EBPL, EEF1A1, EID1, EIF1B, EIF2S3, EIF3E, EIF3F, EIF3H, EIF3K, EIF4A2, EMP3, FAU, FNBP1L, FTL, GAS1, GNG5, H1-0, H3-3B, HINT1, HMGA2, HNRNPA1, HNRNPH1, HPF1, IL11RA, ITM2C, JARID2, JUND, KAT6B, KCTD12, KDM5B, KIFAP3, KRT10, LAPTM4A, LDHA, LGALS1, MAB21L1, MAB21L2, MARCKS, MECOM, METTL9, MORF4L1, MRPS6, MYL6B, MZT2B, NACA, NDUFA11, NDUFB11, NDUFB2, NDUFC1, NFIB, NPM1, NSA2, OSTC, PCDH18, PDGFRA, PFDN5, PHPT1, PNRC1, PRRX1, PTMA, RAC1, RACK1, RBIS, RPL10, RPL10A, RPL11, RPL12, RPL13, RPL13A, RPL14, RPL18, RPL19, RPL21, RPL23, RPL23A, RPL24, RPL27, RPL27A, RPL28, RPL3, RPL30, RPL31, RPL32, RPL34, RPL35A, RPL36A, RPL36AL, RPL37, RPL39, RPL5, RPL6, RPL7, RPL7A, RPL8, RPL9, RPLP1, RPLP2, RPS10, RPS11, RPS12, RPS13, RPS14, RPS15, RPS15A, RPS16, RPS18, RPS19, RPS20, RPS23, RPS24, RPS26, RPS27, RPS27A, RPS28, RPS3A, RPS4X, RPS5, RPS7, RPS8, RPS9, RPSA, RSL24D1, RTRAF, RUNX1T1, RWDD1, S100A11, S100A6, SCX, SEC61B, SEC61G, SFRP1, SFRP2, SH3BGRL, SH3BGRL3, SMDT1, SNRPB2, SNRPE, SNX3, SOX11, SOX4, SPIN1, SRGAP1, SRP14, SSBP2, SSR2, SSR4, SUB1, SVBP, SYF2, TCEAL7, TCEAL8, TCF4, TIMP1, TLE5, TMSB10, TOMM7, TPM1, TPT1, TRMT112, TSC22D1, TSHZ2, TXNL1, UBA52, UQCRB, UQCRH, VCAN, VGLL4, VIM, ZFHX3, ZFHX4, ZFP36L1, ZNF428

Column: mmc1.xlsx-Stroma_III-gene
Caption: Multimedia component 1
Genes (146): ATP2B1, ATP5F1A, ATP5F1B, ATP5MC3, ATP5ME, BAZ1B, C1QBP, CAPZB, CCDC88A, CCND2, CCT2, CCT3, CCT5, CCT6A, CCT7, CD63, CDK4, CDKN1C, CLIC1, CNBP, COL6A3, COX4I1, COX5A, COX5B, COXFA4, DBI, DEK, DSTN, EEF1B2, EEF2, EIF3A, EIF3L, EIF4A1, EIF5A, EML4, FADS1, FBL, FDFT1, FDPS, FLNA, FSCN1, FUS, GNAS, GPC3, HMGA1, HNRNPAB, HNRNPD, HNRNPM, HNRNPU, HSP90AB1, HSPB1, HSPD1, IDH2, IGDCC3, IGF2BP1, ILF3, KDM1A, KTN1, LDHB, LSM4, MAP4K4, MDH2, MEST, MT-ATP8, MT-CO1, MT-CO2, MT-CO3, MT-ND1, MYH10, MYL12A, MYL6, NAP1L1, NASP, NDUFS5, NES, NHP2, NKTR, NR2F1, NUCLEOLIN, NUDC, ODC1, PARP1, PDCD5, PEG10, PFN1, PGD, PHB2, PLS3, PPP1R14B, PRDX6, PRKDC, PSMB1, PSMB2, RACK1, RAN, RBM3, RBMX, RPL12, RPL18A, RPL22, RPL29, RPL35, RPL36, RPL37, RPL37A, RPL38, RPL4, RPL7A, RPL8, RPLP0, RPS2, RPS25, RPS29, RPS3, RSL1D1, RTL8C, S100A11, SCD, SERBP1, SFPQ, SIX1, SLC25A3, SLC25A5, SLC25A6, SMARCC1, SNRPB, SNRPF, SPARC, SRSF7, SSBP1, SSRP1, SYNCRIP, TCEAL9, TKT, TMSB4X, TPM1, TPM2, TPM4, TUBA1B, TXN, UQCRQ, VCP, WDR43, XRCC6, YBX1, YBX3

Column: mmc1.xlsx-Kidney_Progenitor-gene
Caption: Multimedia component 1
Genes (76): AKAP9, APP, ARGLU1, ATP6AP2, BOD1L1, BSG, CALD1, CALR, CANX, CD63, CKAP4, COL1A1, COL1A2, COL2A1, COL3A1, COL5A2, COL6A1, DDX17, DDX18, DDX46, ENO1, ERP29, GAS1, GPBP1, GPC3, HACD3, HMGA2, HNRNPA3, HNRNPH1, HSPA5, IGF2BP2, IGFBP2, IGFBP5, ITGB1, ITM2C, JARID2, LAPTM4A, LDHA, LUC7L3, MT-ATP6, MT-CO1, MT-CO2, MT-CO3, MT-ND1, MT-ND2, MT-ND3, MT-ND4, MT-ND5, NKTR, NSD3, PDIA3, PGRMC1, PHIP, PKM, PNISR, PNN, PRDX4, PRRC2B, RCN2, SEC62, SEC63, SON, SSR3, TCF25, TCF4, TMBIM6, TMED10, TNRC6B, TRIM44, USP9X, VCAN, ZFHX3, ZFHX4, ZNF292, ZNF462, ZRANB2
